Gene lists read by software from the paper's tables and supplementary files (Rummagene). Names were converted to human gene symbols, whatever the organism studied; row order is not kept.

Genes (164): ACHE ACLY ACO1 ACR ADCY3 ADH1A ADPGK AGK AGPAT3 AKR1A1 AKR1B1 AKT1 ALDH2 ALDH3A2 ARHGEF17 ARRB1 ASAH2 ATF2 ATF4 AVP BCHE BRAF BRD8 CACNA1B CACNA1D CACNA2D3 CACNG1 CALR CAMK4 CANX CDC42 CDIPT CEL CEPT1 CERK CHKB CRK CRLS1 CRTC1 CRYAB CS CTSC CTSL DEGS1 DGAT1 DLAT DLD DPP3 DUSP14 DUSP5 ECSIT EGF EPHX2 ETNK1 EXOSC7 FBP1 FGF17 FGFR1 FH FLNA FLT1 GBA1 GK GLB1 GNG12 GPAM GPAT4 GPD2 GPI GRB2 HCN1 HK2 HSP90AA1 HSPA1B HSPA5 HSPA8 IFI30 INPP4A JMJD7 KDSR KIF15 KMT2C KRAS LCLAT1 LGMN LIPA LIPF LPCAT1 LPCAT2 LPCAT3 LPGAT1 LPL LYPLA2 MAP2K3 MAP2K4 MAP2K7 MAP3K4 MAP3K5 MAP4K4 MAPK1 MAPK8IP1 MAPK8IP3 MAX MBOAT1 MBOAT2 MDH1 MEPCE MIB1 MKNK1 MRAS MSL1 NCAPH NFYA NFYC NLK NUP214 PAK1 PC PCYT1A PCYT2 PDHA1 PDHB PDIA3 PGM2 PGS1 PISD PLA1A PLA2G15 PLA2G3 PLB1 PLPP1 PNLIP PNLIPRP3 POLR1C PPM1B PPP5C PRKCA PRPF38B PSME3 PTPN11 PTPRR RAC1 RAP1A RAPGEF2 RASA1 RELT RFXANK RPS6KA5 RRAS2 SDHD SELENOI SGMS1 SGPP1 SLC35C1 SMPD4 SPHK2 SRF SRRM1 SRRM2 STMN1 SUCLA2 TAB2 TG YWHAE
Column: 41598_2017_1546_MOESM3_ESM.xlsx-Comparison_all-Gene
Caption: of A. gossypii. Different expressed genes in some related pathway were showed in Table **S2**  Table S2

Paper: PMC5431011
